Paper: PMC4850130
Source: Rummagene, which extracts columns of genes from supplementary tables. Genes are given as human symbols even where the study used another organism, and not in the table's order.

Column: cbm-13-1-77.nxml--Target
Caption: **Table 1**  Summary of the different molecular aberrations and their frequencyMETFGFRRETNTRKHER3HER4BRAF
Genes (5): BRAF, MET, ERBB3, ERBB4, RET
